Paper: PMC9822106 (part 135 of 178)
Source: Rummagene, which extracts columns of genes from supplementary tables. Genes are given as human symbols even where the study used another organism, and not in the table's order.

Column: pcbi.1010761.s009.xlsx-Epi_GEMs-V6120
Genes (34): FCGR3A, CAMK4, FCRL1, APBA2, RELN, CCDC152, WNT2, KLHL17, CAV1, NOXA1, LRRN3, CD160, XCL2, DRAXIN, MYH11, JCHAIN, PDE7B, ZNF726, MXRA8, RAPGEF3, CCDC30, FGD2, ABCD2, ZBTB32, ANKS1B, ZNF80, LAX1, PLIN2, GHRL, MMP13, VIM, KLRK1, THEMIS, KLK5

Column: pcbi.1010761.s009.xlsx-Epi_GEMs-V6121
Genes (35): FRZB, MYBL2, TTC9, MROH8, FASLG, ASPN, CALD1, CCDC152, C16orf54, MATK, KLHL17, RCSD1, ZNF257, MYL11, NLRP12, TMEM200A, SLC46A3, SIRPB2, UTF1, NIBAN3, BCO2, ERMN, DRC2, LRRC2, GPAT3, CATSPER1, TNNC1, MXRA8, CD40LG, COL13A1, GZMK, SMPD3, ODAPH, DMGDH, KLRB1

Column: pcbi.1010761.s009.xlsx-Epi_GEMs-V6122
Genes (35): FOXP3, KLHL17, F8A3, EOMES, CEACAM5, S100A11, ST8SIA4, CTSG, ADAT2, JCHAIN, PDZD4, ADAMDEC1, C16orf54, BPIFB1, FAIM2, ZNF600, ZNF671, EID2B, ANTXR2, LRRK2, DENND1C, C19orf38, PLA2G2A, CD160, BTLA, MXRA8, PAX5, MMRN1, SLC30A4, ACACB, P2RX5, CTSS, CIMIP2B, TGFBR3, DNAH1

Column: pcbi.1010761.s009.xlsx-Epi_GEMs-V6123
Genes (36): SPINK5, LRRK2, MARCO, AIF1, SLFN12L, KIF19, TNXB, SLA2, MS4A4A, TCAP, KLHL17, ACKR1, MAL, CHI3L1, MRC1, SBK1, SERPINA1, NKG7, COX4I2, VSIG1, SNAI3, WNT2, SH2D1A, OMD, MYEF2, CNR2, ATP1A3, ESM1, TMPRSS6, MSMB, SPI1, ERP27, TAGAP, ZSCAN16, COL19A1, MXRA8

Column: pcbi.1010761.s009.xlsx-Epi_GEMs-V6124
Genes (37): IGSF6, PAQR6, NPIPB15, CADM1, CD52, ANKS1B, TMEM176B, TESC, OPRM1, PLD4, CCL19, MEI1, CD19, MXRA8, C16orf54, IGFBP4, COL6A2, PPIAL4G, SPTSSB, WIPF3, CXCR3, KLHL17, ADARB1, SPN, APOBEC3H, NLRC3, PTPRO, IL2RB, FAM167B, CNN3, HEPHL1, LY9, ZNF347, BLM, TTC16, TLR7, NCR1

Column: pcbi.1010761.s009.xlsx-Epi_GEMs-V6125
Genes (37): LRRN3, IGSF22, LY9, KLHL17, BEX5, MS4A1, COL13A1, JAK3, CCL7, ZNF80, LMOD3, SLA, MXRA8, MCOLN2, MMEL1, GGT1, COL6A1, JSRP1, HDC, MYL2, UTS2, FANCB, AK5, KDR, SLC2A14, ENPEP, LILRA5, ZAP70, SLAMF7, ZNF665, HCK, SLC27A2, CEACAM5, CCL20, ENPP4, PDE3B, ANKRD55

Column: pcbi.1010761.s009.xlsx-Epi_GEMs-V6126
Genes (37): VSIG4, FCGR3A, KLHL17, ENPEP, TESPA1, PDE6B, COL8A1, ERMN, MYOM2, BCAS1, HOXD9, CDH23, SLC16A4, ZNF683, MXRA8, HBA1, SLAMF1, PTGER2, ZNF773, FBXO41, WNT2, ZC2HC1C, LOXL2, EPCIP, S100A6, CSF1R, FTL, NPIPA1, CXCR3, AZGP1, FZD10, THBS2, SEMA7A, BTN3A3, ZNF439, IL17A, FBN1

Column: pcbi.1010761.s009.xlsx-Epi_GEMs-V6127
Genes (38): ZNF793, FANCB, FOLR2, TNFRSF17, IGF2, ENTPD1, POU2F2, SPN, KLHL17, CTSG, FOLR3, MZB1, OSCAR, JAM2, IL2RA, ZDHHC2, PRDX1, MXRA8, KIR2DL4, CENPV, ZNF253, SIGLEC10, SPI1, FCER2, HOXD9, P2RX1, WFDC2, CD247, FSD1, CXCR6, UTS2, SYNPO2, SLC14A1, FAM177B, MAN1C1, NPIPB4, NCR3, IL18RAP

Column: pcbi.1010761.s009.xlsx-Epi_GEMs-V6128
Genes (37): COL6A2, MFAP4, GATA2, TMEM156, ENPP4, TMPRSS11B, SLAIN1, MZB1, CST3, DRC2, P2RX5, ADGRL2, ADGRG5, SNX20, SYT15, ENHO, SERPINB3, KLHL17, ENTPD1, XCL2, CD160, FCRLA, JAKMIP2, FCER2, DIRAS3, RTN1, MMRN1, COMP, CR1, GREM1, MXRA8, CD3G, COL6A3, RAMP2, GIMAP5, MESP1, FAM13C

Column: pcbi.1010761.s009.xlsx-Epi_GEMs-V6129
Genes (34): ZHX2, KIF21B, LIPH, CD40LG, NICN1, SLC27A2, GARIN2, PRH1, CD300C, TNFRSF9, PGLYRP2, PTCRA, CD79A, NMUR1, FAM162B, BNC2, SEZ6, LILRA6, PAGE2, XCL2, HOXD8, PMCH, CATSPER1, CD28, MXRA8, KLHL17, MS4A6A, FCRL2, ITGAX, CDH11, LRRC69, AMZ1, FOLR2, SULT1C4

Column: pcbi.1010761.s009.xlsx-Epi_GEMs-V6130
Genes (37): ZNF675, TXK, KCNA3, TNXB, HOXD9, CD101, CR2, AOAH, CRTAM, RABL2A, BLK, LY9, KLHL17, CCL18, DEFB4A, KIR2DL1, TTC21A, F2RL3, FCRL6, GZMB, CST1, LPL, KCNE1, HOXB2, PDGFD, DENND1C, DAB2, MXRA8, INSL3, PACSIN1, AFF3, TNIP3, RNF122, CSF1R, SGIP1, TMEM176A, AGAP6

Column: pcbi.1010761.s009.xlsx-Epi_GEMs-V6131
Genes (31): GDPD1, SST, GPR35, GPR18, MXRA8, TXK, F13A1, FCRL2, RAB37, MAL, DPP4, LILRA4, KLHL17, CMKLR1, NCR1, PPBP, FFAR2, SFRP1, S100B, ARRDC5, TFPI, MME, CR2, LYPD2, CSF3R, ZNF222, GNG11, RGS18, CIMIP2B, RAB39B, PRAM1

Column: pcbi.1010761.s009.xlsx-Epi_GEMs-V6132
Genes (37): LRRC15, MAP1LC3A, SLC14A1, CD86, JAKMIP2, BASP1, CSF1, NAP1L3, DNHD1, ZNF80, MATK, MEFV, CTLA4, ZIK1, ABI3BP, SHD, MXRA8, PCOLCE2, TIPE2, KLK6, FABP3, KLHL17, TMPRSS6, LYVE1, STAC3, CCL19, KIR2DL3, PRSS57, KANK3, LRRC25, SRGN, CRACR2A, ESR2, FFAR2, ADGRG3, MMRN1, FAM221A

Column: pcbi.1010761.s009.xlsx-Epi_GEMs-V6133
Genes (34): CD22, SLC16A10, GLT1D1, GAPT, ENPEP, CHIT1, FMO5, CD38, KLHL17, DES, IL2, ALOX5AP, FXYD2, ARRDC5, TNFSF8, CTSS, LYPD2, FCAR, COL11A1, SOX17, FMOD, PAEP, DUOXA2, RNASE6, NR5A2, ZNF253, TLR8, NBPF3, PIP, CHI3L1, EOMES, RAB33A, AP1S2, MXRA8

Column: pcbi.1010761.s009.xlsx-Epi_GEMs-V6134
Genes (34): ZNF320, F5, KLHL17, KLRD1, KCNA3, VSIG1, JAKMIP2, CCL18, LY86, CDH5, FCHO1, GPX1, S1PR3, NTRK1, CD244, FPR3, STAP1, LDB2, CARMIL2, PPP1R3E, MS4A7, SMIM43, CTSS, EDNRB, PTPRO, PMCH, SLA2, KIF5C, P2RY8, ZNF43, PCDH12, SLC14A1, MXRA8, CMKLR1

Column: pcbi.1010761.s009.xlsx-Epi_GEMs-V6135
Genes (36): PLCB1, AGR3, LGALS7, JAML, LGR6, CD300LB, CDH11, MYH11, CD28, SLC18A2, PLXDC2, MXRA8, SPRR2E, FXYD6, CD40LG, JAKMIP2, TBX21, IRAG2, CELA1, ICOS, CLEC10A, IGFL2, FAM169A, SMPD3, PRSS57, KRT78, ZIK1, ERMN, DERL3, CD244, NMUR1, PIK3R5, HLX, KLHL17, SLC46A3, CD74

Column: pcbi.1010761.s009.xlsx-Epi_GEMs-V6136
Genes (33): BASP1, LILRA5, TBCCD1, ITGB2, CXCR2, FAM169A, ANPEP, CDH11, MXRA8, MCEMP1, DGKQ, CSF2RA, KLHL17, SNTB1, SEC31B, RNF125, RGS1, SMIM22, A2ML1, IQCN, SLAMF1, LRRC26, KCNG1, OSCAR, TIPE2, CLEC14A, TMPRSS11B, MSMB, FGR, ACTG2, DRC2, NLRP3, IL10

Column: pcbi.1010761.s009.xlsx-Epi_GEMs-V6137
Genes (36): SULT1B1, CD6, SERPINA1, MASP1, CCL3, CCR6, NLRC3, HLX, ERMN, GPR35, MXRA8, PDE9A, FPR2, PIP, MFAP4, MYO1F, TBX21, SCGB1A1, OLR1, RNASE6, XCL2, NINJ2, CHRNA1, PDCD1, KLHL17, TMEM176B, DES, ZFP82, STEAP4, RAB39B, GDF10, ZNF813, ADAP2, RHOJ, PTCRA, LRFN1

Column: pcbi.1010761.s009.xlsx-Epi_GEMs-V6138
Genes (34): TBX21, MXRA8, PGLYRP2, FCRL3, GIMAP6, RDH5, FAM174B, GPR183, CELA1, PTPRO, FAM177B, ZBP1, GNGT2, CCDC184, SPEF2, P2RY8, CRCT1, ADGRG5, PIP, RECK, FAM184B, SDR42E2, ABCB1, DIRAS3, PNMA5, AMY2B, RLN1, USP6, FLT4, KLHL17, ZNF611, SLC6A14, SFXN3, ZNF671

Column: pcbi.1010761.s009.xlsx-Epi_GEMs-V6139
Genes (33): TLR10, MNDA, GSTP1, PPM1L, SLC6A16, TFR2, SCML4, ADGRG3, FOXP3, IL33R, RNASE6, FOLR3, B3GAT1, SMIM43, IL21R, SLAMF9, TNFRSF13B, MXRA8, FAR2, CCL3, PIK3AP1, MS4A7, ABTB3, MMP17, LDB2, LILRB1, SSTR3, KLHL17, ERMN, FAM78A, CD300C, ZNF430, SIGLEC10

Column: pcbi.1010761.s009.xlsx-Epi_GEMs-V6140
Genes (36): MARCO, SLA2, IGSF22, ALPL, KBTBD11, EREG, MXRA8, TYMP, L3MBTL4, MAP1A, HASPIN, SLFN12L, FCER1G, IL33R, SERPINB4, PPP2R2B, SYNGAP1, KCNE4, ZNF682, CD247, CD74, SIGLEC7, CCDC30, HIC2, CSF3R, CTHRC1, ACRBP, IGSF6, TNFSF12, MMP13, GAB3, KLHL17, OLFML2B, SPNS3, ABCD2, MUC4

Column: pcbi.1010761.s009.xlsx-Epi_GEMs-V6141
Genes (41): P2RY10, CD177, CARMIL2, ZNF677, STXBP6, PDE9A, MXRA8, TIMD4, ADGRF5, JAZF1, SCN3B, AIF1, NIBAN3, BACH2, STAP1, CCDC3, ITK, ZFYVE26, LTA, FAM177B, FCRL2, CD300A, CAMK4, SH2D1B, IL12RB1, UCN, ABI3, FAM221A, TNFSF8, CCL3L3, PIP, LILRA6, BRICD5, SIGLEC7, OLR1, ACTG2, HOXD9, CD40LG, KLHL17, C12orf42, FCHO1

Column: pcbi.1010761.s009.xlsx-Epi_GEMs-V6142
Genes (33): IQCN, FOLR2, LRFN1, CTSW, ZNF736, S100A4, MXRA8, NRG1, COL14A1, SLCO2B1, IGSF22, ZG16B, CKM, KLRB1, PEAR1, MYOM2, PLB1, FOXP3, P2RX5, RAMP2, TMPRSS2, SPNS3, IL36RN, MEI1, RASSF4, RASGRP3, CXCR5, KLHL17, LRCOL1, CLEC14A, KIR2DL3, MNDA, CPNE5

Column: pcbi.1010761.s009.xlsx-Epi_GEMs-V6143
Genes (32): AMTN, TESPA1, FRZB, COL15A1, VIM, MS4A1, IL4I1, FAM78A, B3GAT1, CSF2RA, MBOAT1, ZNF43, LILRA1, FCRL6, KLRC1, ENPP5, KLHL17, MMRN1, SPP1, MME, ZDHHC2, CATSPER1, COL10A1, CTSG, ITGA10, CXCL9, FGF4, MXRA8, CPLX1, ATP1A3, YPEL4, GAB2

Column: pcbi.1010761.s009.xlsx-Epi_GEMs-V6144
Genes (35): AQP9, S100A9, CAVIN2, BCAT1, PAGE2, ADH7, CR1, BRICD5, ZNF417, FCRL3, MPV17L, WNT2, DES, C3AR1, ALOX5, COL6A1, TSPAN32, ABI3, TBX21, ZNF410, TGFBR3L, APOC1, ATP8B2, IGSF22, CBFA2T3, ADM5, CD160, TNNT3, KLHL17, MORN3, CD33, ZMAT1, ACTG2, GCNT2, MXRA8

Column: pcbi.1010761.s009.xlsx-Epi_GEMs-V6145
Genes (37): RAB39B, KLHL17, POU2F2, OMD, BRICD5, ENHO, TANGO6, SH2D3C, NLRP2, GPBAR1, MEI1, CLEC12A, CTSZ, S100A6, ADGRG5, MXRA8, MSR1, DIRAS3, TNNT3, ALOX5, ZNF683, FASLG, FCGR1A, CMTM2, CD33, EBF1, SLAMF6, MYBL1, DAB2, LRP3, LMO2, TASL, FPR2, PRR4, FPR1, FXYD6, ADRB2

Column: pcbi.1010761.s009.xlsx-Epi_GEMs-V6146
Genes (31): SELP, ARRDC5, TKTL1, C16orf54, GOLGA8Q, NAP1L3, MXRA8, FILIP1, PID1, RELN, FBXO41, ATP1A3, DOCK2, CCDC7, TRIM46, SPIB, ACKR1, FCRL2, NFATC2, LY9, TLR7, CD33, SLAIN1, ITK, KLHL17, FAIM2, TLR8, CXCL12, KIR3DL1, SGSM1, CPA5

Column: pcbi.1010761.s009.xlsx-Epi_GEMs-V6147
Genes (35): MXRA8, SELENOP, TOX2, ZNF43, AGMAT, ZCCHC18, L3MBTL4, CLEC4E, ROBO4, COL1A2, PDE9A, KCNG1, SIGLEC14, CCDC141, GIMAP8, DOCK10, CXCR5, KLHL17, GDF10, SBSN, IPCEF1, IGSF6, XCL2, KIF21B, MMP13, KIR3DL2, LGR6, SRPX, WBP2NL, FCER2, PLCL1, CCDC18, CEACAM5, NRROS, FAIM2

Column: pcbi.1010761.s009.xlsx-Epi_GEMs-V6148
Genes (34): INSL3, SLC9B1, MS4A4A, TCL1A, IL21R, MS4A1, KCNG1, KLHL17, THEMIS, ZNF606, TDRD9, FGF4, SHD, CD72, CR2, TIMD4, RAMP2, ENTPD1, SMKR1, IRAG2, PILRA, KIF21B, KCNK12, MXRA8, SGIP1, KCTD21, RAB31, C3AR1, IL36RN, QTGAL, ADAMTS2, HDC, IL6R, FCGR3A

Column: pcbi.1010761.s009.xlsx-Epi_GEMs-V6149
Genes (33): HAVCR2, GRAP2, SLAMF9, DPT, WNT2, SFMBT2, IGSF6, AOAH, MXRA8, SMAD7, RCN3, SPINK2, COX4I2, PCDH9, ZNF816, SLC45A3, PIP4P2, PLEK, SLITRK4, BRSK1, ZNF525, IL26, PRDM8, KLHL17, FCAR, NCF4, DPF3, RGS1, KLRC4, POMC, GPR162, FOXP3, LAIR1

Column: pcbi.1010761.s009.xlsx-Epi_GEMs-V6150
Genes (40): MASP1, ZNF525, ST3GAL6, LASP1NB, GPR18, CD177, CRACR2A, KCNK12, TIGIT, CTSW, TMPRSS6, ENPP5, NINJ2, COX7A1, KLHL17, NBPF20, MMP13, CCRL2, APBB1, ST6GAL1, SLC14A1, FAM167B, MXRA8, MMP10, GDF10, C11orf21, SIRPA, YPEL4, GIMAP6, SLC27A2, PTPRJ, FXYD7, KIR3DL1, IL33, MCOLN2, IL7R, EDNRB, FCRL3, FAM78A, PRG4

Column: pcbi.1010761.s009.xlsx-Epi_GEMs-V6151
Genes (29): GIMAP6, RELN, TRAT1, MXRA8, PDE2A, ABCD2, CFP, KLHL17, CSF3R, ATP1A3, TMPRSS6, GRAP2, PALM, CXCL11, UBASH3A, CELA1, COX4I2, PDE3B, CD72, FCER1A, SPRR2A, CD200R1, HEPHL1, FAM3D, PRKCB, NCDN, LGR6, DTHD1, SLCO2A1

Column: pcbi.1010761.s009.xlsx-Epi_GEMs-V6152
Genes (37): CX3CR1, ALDH3B1, GSPT2, DHRS9, KLK6, LAMA4, RELN, GPRASP1, ESR2, OPRL1, S100Z, MMP23B, DEFB4A, PSAP, KIR3DL2, ZMAT1, TMEM71, IL7R, MUCL1, ADAP2, KLHL17, CCL8, JAKMIP2, FCRL1, SELE, ADAMTS10, PABPC1L, DTHD1, MXRA8, ISLR, SPTSSB, C3AR1, CST3, CCDC191, CSF3R, CD8B, GPR84

Column: pcbi.1010761.s009.xlsx-Epi_GEMs-V6153
Genes (38): CD300E, LRP3, PLVAP, KLHL17, PLCL1, ZBTB32, PACSIN1, CEACAM4, RIPOR2, PRR4, GPR171, ZNF736, ATP8A1, IL17A, BCL2A1, FCER1A, FCRL1, SLC14A1, CD300LF, C3AR1, MMP13, TXK, TIMD4, RAMP3, CD200R1, GAB3, ATP6V1E2, PPP1R14A, CXorf65, IL12RB2, GPR132, TAF1A, MXRA8, KRT19, ZNF726, CTSG, KIR2DL4, CD8A

Column: pcbi.1010761.s009.xlsx-Epi_GEMs-V6154
Genes (37): C12orf42, ROBO4, MXRA8, MMP25, PADI2, VIPR2, FLVCR2, KLRC4, THBS2, SHROOM4, AQP3, ADA2, KLHL17, ST6GALNAC3, JAKMIP1, CCR4, CD74, VIPR1, SLA2, SOBP, NCOR2, AP1S2, SLC46A3, ZNF419, MS4A2, CYSLTR1, LRRC26, GASK1B, TMEM273, IL33R, PLA2G7, DTX3, PYHIN1, COX7A1, SLC1A7, CNR2, GPA33

Column: pcbi.1010761.s009.xlsx-Epi_GEMs-V6155
Genes (34): IGFBP7, BFSP2, FAM162B, LILRA2, ELMO1, MXRA8, SLA2, SGIP1, SEC31B, TRAT1, FAR2, FCRL1, BASP1, CCR7, PRSS57, FCN1, DPP4, LIN7A, FXYD2, CD68, PLA2G2A, CCRL2, S100Z, IGFLR1, PLCB2, NIBAN3, TNFSF8, PCDH9, UTS2, NOD2, PTGIS, KLHL17, SLC7A7, TMC5

Column: pcbi.1010761.s009.xlsx-Epi_GEMs-V6156
Genes (32): SLC6A14, SIT1, DNHD1, KLHL17, MCEMP1, SIGLEC7, ARHGEF15, TGFBR3L, ECM2, CCL19, ZNF419, FAM25A, GNG7, MXRA8, ACRBP, TUBA1A, RLN2, CEACAM21, ZNF831, SCML4, IRAG1, SELL, IL3RA, RGS5, AOC1, DUOXA2, SCGB3A1, TIMP2, CDH5, RGS13, ITGA9, KREMEN2

Column: pcbi.1010761.s009.xlsx-Epi_GEMs-V6157
Genes (36): SLAMF1, ZNF2, PGLYRP2, LST1, BCAS1, PIK3CG, NLRC4, CD244, OPRL1, CCDC3, MXRA8, IL9R, NFAM1, CD4, CR2, RGL4, ZBTB16, FCRL1, MMP12, KLHL17, COLEC12, IL18R1, CD1A, PIP5K1B, CHST13, CATSPER1, TRIM58, NCF2, LYZ, CIMIP2B, KLRD1, MEF2C, NATD1, UBASH3A, ESR2, CLDN14

Column: pcbi.1010761.s009.xlsx-Epi_GEMs-V6158
Genes (35): PPIAL4G, GPR18, SIT1, RBP5, SLC24A4, LRRC15, RTN1, ZNF182, APLN, GPR162, RUNX2, ARRDC5, XCL2, ZMAT1, FABP4, LILRB4, IFITM3, PLA2G2A, OPRM1, MXRA8, FXYD7, KDR, OSBPL7, CLEC4C, FAIM2, SFRP1, WBP1, HBA2, ANPEP, APOD, C12orf42, ATP8B4, KLHL17, IRAG2, ATP2A3

Column: pcbi.1010761.s009.xlsx-Epi_GEMs-V6159
Genes (32): LYZ, ZNF573, NLRP12, LY86, SCEL, RCAN2, PAQR6, AMZ1, TIMD4, LRRC25, GIMAP5, LAX1, LILRA1, STEAP4, LILRB4, FAM177B, KLHL17, IGF1, PAX5, TESC, DLG4, KIF19, SAMD3, ZNF211, DENND1C, MXRA8, PCDH12, OPRM1, PDE6G, LY9, GPA33, STRADA

Column: pcbi.1010761.s009.xlsx-Epi_GEMs-V6160
Genes (34): IRAG2, NFE2, LRRC7, MXRA8, FOXP3, KLHL17, SPNS3, KLK5, USP6, GPR132, PAGE2, LAMP5, SPI1, STARD9, CCL7, ZNF26, CD300LB, SYT5, FCRL3, SYT11, FLT4, SLC16A10, PTCH2, IL3RA, SERP2, CCDC170, CD86, IL2, ITK, BFSP2, PLAC9, CYP4F22, PDGFB, CPEB3

Column: pcbi.1010761.s009.xlsx-Epi_GEMs-V6161
Genes (35): KRT78, KLHDC1, COLGALT2, SHLD2, LPL, ENPP2, SPINK5, PAGE2, LY86, PPBP, CD72, CXCL16, KLHL6, MATK, SMAD9, CXCR6, MXRA8, CR1, PLVAP, PALM, FPR1, ADGRF5, RSKR, LAT2, GPR55, LRRN3, DLEU7, KBTBD11, ZNF528, KIF21B, KLHL17, PTCRA, APBA2, FBP1, NRROS

Column: pcbi.1010761.s009.xlsx-Epi_GEMs-V6162
Genes (37): SCT, MXRA8, SCN3B, TESPA1, GNGT2, SFRP4, ADGRL4, ZCCHC18, IL33R, MYCT1, MMEL1, FCER2, JAKMIP1, FPR3, ABI3, TM4SF18, TFF3, GZMB, SDC2, DFFB, SH2D1B, SMIM5, KIF5C, ZNF675, BFSP2, MATN3, TPSAB1, KLHL17, SPTSSB, KLRC2, VCAM1, GPR18, KLRK1, GPR55, MRC1, FRMD3, TNFSF4

Column: pcbi.1010761.s009.xlsx-Epi_GEMs-V6163
Genes (36): SGTB, KLRC2, NBPF12, FGL2, PPP1R14A, MXRA8, TRABD2A, FILIP1L, JAKMIP1, GZMA, SERPINB13, CD79B, TRIM46, AKT3, MUC4, SETD6, CD8A, KLHL17, MYCT1, KCNQ1, CD28, IRF8, F5, PIK3CG, NCR3, KCNA3, PDE6B, NTRK2, STEAP4, TSPAN32, SLC8A1, GSTA1, FBP1, GZMH, FGF4, PRKCE

Column: pcbi.1010761.s009.xlsx-Epi_GEMs-V6164
Genes (33): STRADA, PTCRA, KCNMB3, SMPD3, CCR4, SLC2A14, KLHL17, LRRC26, CES1, SLITRK4, PACSIN1, ADGRG3, ZNF738, NLRP2, CARNS1, FOXP3, GPR183, CCR2, NAP1L3, CRCT1, FCGR2B, RHOJ, B3GAT1, RGS4, KCNK5, PGLYRP2, PLXDC1, FCRL3, MXRA8, VSTM1, PLB1, ARRDC5, IGSF22

Column: pcbi.1010761.s009.xlsx-Epi_GEMs-V6165
Genes (30): PDE2A, ACKR1, FPR2, CDYL2, PDK4, ITGA9, LILRA6, ARMC2, MXRA8, MCOLN2, FILIP1, IL9R, MS4A4A, ARHGEF15, C16orf54, BRSK1, TNFSF15, SGIP1, CYTL1, RGS4, PCSK1N, KLHL17, GTSF1, ANKS1B, PTPRO, PDE9A, ARRDC5, TMEM273, CFP, BTLA

Column: pcbi.1010761.s009.xlsx-Epi_GEMs-V6166
Genes (36): MYL2, ZNF831, PADI2, POMC, RGS4, TAL1, CXCL5, RAMP3, CHRNE, AOC1, MXRA8, KRT23, S100Z, IFNG, NTRK1, KLHL3, PIGR, GPR141, SSTR3, MS4A2, CD300E, LILRB1, LGR6, PELI2, HDC, NOMO3, TMIGD2, SLC6A14, FAM3D, RASA3, LYN, MS4A1, MS4A4A, ARRDC5, KLHL17, STAT4

Column: pcbi.1010761.s009.xlsx-Epi_GEMs-V6167
Genes (27): LIN37, ANKS1B, SMIM5, HAL, FLT4, NPC2, FXYD2, ADAMTS2, CCL11, MXRA8, GATA2, ATG9B, COL10A1, C5AR1, KCNA3, DPEP2, LILRB1, DRAXIN, CXCR5, DAPK1, KLHL17, SLAMF1, SLAMF9, PTGER2, HSD11B1, GCSAM, OTULINL

Column: pcbi.1010761.s009.xlsx-Epi_GEMs-V6168
Genes (38): MSMB, SCIMP, OSM, PCDH12, NAP1L3, KLHL17, ELN, CD1E, SHD, MXRA8, CXCL5, IL10RA, SHISA2, HACD1, ZNF284, PRCD, GJA4, KLK6, FPR1, SPRR2A, CEACAM21, LRRC69, ADHFE1, DLEU7, KLRF1, SARM1, RCSD1, RASSF4, ZNF813, NLRC3, GPR141, CARNS1, NCR1, CHI3L1, KLRC4, FCER2, CXCL9, BTK

Column: pcbi.1010761.s009.xlsx-Epi_GEMs-V6169
Genes (32): LPL, ERMN, PRKCB, RASSF2, CTHRC1, SPI1, SPMIP4, PNMA5, TMEM244, MXRA8, CRTAM, RNF157, CD40LG, A2M, VIM, TMPRSS6, JAML, SPIB, CLIC5, KLHL17, OPRM1, ZNF410, MS4A4A, HOXB2, CD300LF, ALDH2, TSPAN2, FAIM2, TESPA1, HDAC9, VSIG4, MZB1

Column: pcbi.1010761.s009.xlsx-Epi_GEMs-V6170
Genes (32): MAL, AJM1, GIPR, ZNF701, RHOBTB3, GIMAP6, CXCR3, KRT23, MSMP, KLHL17, TLR8, MATK, PMCH, PRICKLE4, PRMT7, ADPRH, DLC1, BACH2, ZNF831, CD68, SIRPB1, GIMAP5, MXRA8, SP140, LILRA5, CLEC5A, PNMA5, CCL7, CD300A, SLAMF1, DNAAF1, ZNF439

Column: pcbi.1010761.s009.xlsx-Epi_GEMs-V6171
Genes (31): ACTG2, PDE9A, HDC, FAR2, MS4A7, ZBTB16, TNFSF8, C1QC, FCGR3A, CD300A, FCGR2A, SCGB1A1, FCGR2B, ARL11, AK5, CAMK4, KLHL17, KLRC4, LRRC15, KCNE4, KCNG1, TKTL1, L1TD1, FXYD2, PILRA, AXL, ATP8A1, CRTAM, PALM, MXRA8, CKM

Column: pcbi.1010761.s009.xlsx-Epi_GEMs-V6172
Genes (33): KLHDC1, PDK4, MMP13, CCL17, IL26, SH2D1B, KLRK1, HS3ST1, KLHL17, KLHL6, POSTN, TIPE2, MRC1, CLIC5, CADM1, GLT1D1, NAP1L2, GRAP2, MXRA8, RELN, SLAMF9, EDNRB, CTLA4, ADAMTS10, CR2, LGALS1, KREMEN2, TMEM176A, MSMP, KCNK5, GRAP, IFI6, LMNA

Column: pcbi.1010761.s009.xlsx-Epi_GEMs-V6173
Genes (36): CHRNE, F5, SULT1A3, FOXP3, RLN2, PRDM8, IRF4, P2RY10, LTF, VIM, AK5, TMEM176B, KLHL17, ZNF549, FCER1G, CD4, POMC, TIMP2, TMOD1, PTGDS, FRZB, ZNF708, GJB6, OLIG1, TWIST2, CRCT1, CDH6, GFI1, ZNF701, ZFPM1, IL18R1, TYROBP, MXRA8, KLRC2, LGR6, SAMSN1

Column: pcbi.1010761.s009.xlsx-Epi_GEMs-V6174
Genes (35): F8A3, RAMP3, KIF19, TKTL1, ZNF528, CYBB, SLAMF6, SSTR3, GPR162, KLHL17, APOBEC3D, BLK, NLRC3, MS4A6A, SHISAL2A, CCL3L3, MXRA8, IQCN, RAB39B, TMIGD2, CTLA4, PAGE2, SARDH, CTSB, RETN, ADAMDEC1, GPAT3, PDE6G, CXCR2, COL19A1, DKK1, ZNF699, FASLG, AOC1, SCT

Column: pcbi.1010761.s009.xlsx-Epi_GEMs-V6175
Genes (32): CATSPERG, CDCA7, NRROS, SEZ6, SIRPB1, KIR2DL4, ZNF573, SDS, PADI4, DEFB4A, MXRA8, CHRNA1, TIMD4, MPEG1, ZNF682, MITF, PLA2G7, KRT19, OSBPL7, P2RY14, CD3G, CD300E, LST1, PLVAP, RGS4, CCDC136, CD80, KLHL17, TMIGD2, CD163, SLC7A7, COL14A1

Column: pcbi.1010761.s009.xlsx-Epi_GEMs-V6176
Genes (31): SLAMF1, CALHM6, KLK5, ENPP4, KRABD2, CIMIP2B, PCDH12, KLHL17, MXRA8, P2RX1, LAIR2, TNFSF12, TMEM156, ABCD2, CPNE5, LTF, FXYD6, ESR2, APOBEC3H, ADAMDEC1, STAC3, TFEC, SLC2A14, APOBR, PECAM1, CCR6, CXorf65, MEI1, L3MBTL4, ZIK1, ANKS1B

Column: pcbi.1010761.s009.xlsx-Epi_GEMs-V6177
Genes (32): FHIT, KLHL17, CATSPERG, UPK1B, BCL2A1, CCR5, SIRPB1, PPP1R14A, HIGD1B, SPI1, APLNR, SULT2B1, GPRASP1, GRAP, COL6A3, CXCL12, NEFL, DMGDH, MXRA8, VPREB3, IPCEF1, FCGR2B, PADI4, AMZ1, RAB33A, CES1, JAKMIP1, RGS9, IL18RAP, MEFV, UTS2, GREM1

Column: pcbi.1010761.s009.xlsx-Epi_GEMs-V6178
Genes (40): PAQR6, GSPT2, KRT4, COL11A1, ENPP5, PI16, IGLL5, TCL1A, SLCO2A1, CCL4L2, TSPAN32, NUP210, PGLYRP2, PIEZO2, CALD1, BEX5, NCR1, CPNE5, RAB37, LAIR2, BLK, SPRR2B, TSHZ3, ENTPD1, KLHL17, CSF3R, TPSAB1, IL9R, BFSP2, IFITM10, C1QC, MRC1, RGS16, SLC35E2B, CD8A, FAM78A, RUBCNL, MXRA8, SPRR2D, FCER2

Column: pcbi.1010761.s009.xlsx-Epi_GEMs-V6179
Genes (36): EDNRB, UBASH3A, ZNF445, PADI4, CD68, PLA2G2A, PHACTR1, EBI3, CD79B, CHIT1, OLIG1, TFEC, SLC2A14, HASPIN, ENPP4, ZNF831, LAMA4, ZNF91, PDCD1, CRACR2A, ST6GAL1, LILRA5, SCN9A, KLHL17, DBF4B, CD72, ADGRG5, RENBP, ARHGEF6, BEX5, F5, ZNF273, TOGARAM2, MXRA8, SLC18A2, LGALS2

Column: pcbi.1010761.s009.xlsx-Epi_GEMs-V6180
Genes (30): IRF8, CARNS1, PTGDR, CRACR2A, TMPRSS11B, PTX3, KIAA0825, CR1, PIK3CG, PLEKHG3, ESAM, MSR1, NRP1, APOBEC3A, COL15A1, MICAL1, TCAP, MXRA8, SRPX, JAKMIP2, LILRA2, JAKMIP1, CD80, KLHL17, C16orf54, PPP2R2B, DLEU7, LRP2BP, CABP4, RCSD1

Column: pcbi.1010761.s009.xlsx-Epi_GEMs-V6181
Genes (28): MS4A1, UTS2, MXRA8, PIP, FAM169A, FOLR3, LGR6, MUC16, PLA2G7, LAMA4, PPP1R14A, DGAT2, COL5A2, GPR162, GPA33, GRAP2, SLAMF1, MFAP4, ZBP1, IGSF22, KLHL17, GNGT2, LAMP5, CPA5, DPEP2, PDE7B, ACTL8, FCRL6

Column: pcbi.1010761.s009.xlsx-Epi_GEMs-V6182
Genes (36): FCRLB, ADAP2, MXRA8, CLEC4C, HCK, FAM78A, CYP4F22, RELN, MLC1, KLHL17, LY96, MRGPRF, SLC24A4, HGF, GRK5, ZNF429, IRF4, RTN1, RETN, ELMO1, MME, RASGRP4, CD177, RLN1, PLAC9, GABBR1, ADA2, C1orf162, ACE, PPIAL4G, CR2, IPCEF1, SHISA2, CD300C, COL13A1, NAP1L2

Column: pcbi.1010761.s009.xlsx-Epi_GEMs-V6183
Genes (32): RAB37, CP, ZMAT1, VIM, KLF8, VSIG4, TKTL1, GCSAM, RLN1, CEACAM4, RASA3, KLHL17, IRAG1, EGFL6, ZCCHC18, OLFML2B, SLC18A2, SLAMF7, VCAN, SLC30A4, TGFBR3, GIMAP6, ALOX5, GPRASP1, MXRA8, SYT5, CD244, CD8B, LILRB2, CD80, MMP17, ZNF528

Column: pcbi.1010761.s009.xlsx-Epi_GEMs-V6184
Genes (40): SARDH, DRC2, ADA2, CCDC136, GRK5, SOD3, HOXB2, METRNL, AMZ1, PLAC9, JCHAIN, STAC3, AOAH, PIF1, EMILIN1, MICA, KLHL17, EDNRB, FCRL1, CLEC5A, CALD1, DKK1, AOC1, TPSAB1, CLEC4C, RASSF2, MXRA8, IGFL2, CHIT1, GNAO1, ZNF582, HLX, CD300A, GREM1, MPP1, TMPRSS6, HAS2, ITGAM, CCL23, PAEP

Column: pcbi.1010761.s009.xlsx-Epi_GEMs-V6185
Genes (34): KRT23, PDCD1, RASGRP3, MS4A1, ODAD3, MEF2C, FCGBP, FBXW8, SARDH, FCER2, ZIK1, AZGP1, VIM, RNASE1, RIPOR2, PIGR, CD4, MXRA8, A2M, SYTL2, GPBAR1, CARNS1, FCN1, MS4A6A, CPVL, LY9, C5AR2, RUNX1T1, KLHL17, OPRM1, TNFSF4, RGS18, SLC35E2B, MGP

Column: pcbi.1010761.s009.xlsx-Epi_GEMs-V6186
Genes (32): HIGD1B, F5, TMPRSS2, ESR2, TIGIT, TPSB2, LASP1NB, NMUR1, SDS, TAL1, YPEL4, KCNA3, PARP15, KLHL17, GNS, SLC14A1, ZNF48, CNR2, KRT4, NLRC3, QPCT, KRT23, IL10, MCEMP1, CR2, HGF, MXRA8, SDR42E2, OLIG1, ABI3, C1QC, CHI3L1

Column: pcbi.1010761.s009.xlsx-Epi_GEMs-V6187
Genes (34): MASP1, PLA2G7, SH3BGRL2, RAB37, PDGFD, MXRA8, TIMP1, CPA5, SLX1A, SERPINB2, UTF1, SLC18A2, KLHL17, CEACAM21, WNT2, AQP9, FAIM2, MPEG1, EBI3, SLAMF1, CCDC170, COXFA4L3, SPN, ZNF626, GPR34, CXCR5, RNF122, TNFRSF13B, TGFBI, LTF, STAT4, SIRPG, SLC14A1, UTS2

Column: pcbi.1010761.s009.xlsx-Epi_GEMs-V6188
Genes (38): FCER2, ZNF429, FCRL1, FXYD6, CD33, ZNF589, ARHGAP11B, ITK, SOD3, KLHL17, RGS4, TNNC2, PLD4, GPR65, TRIM35, CCDC144A, ANKRD55, ADAM19, LEF1, MS4A2, RNASE6, ACTL8, TIGIT, ESR2, CALD1, CST1, RAB37, MXRA8, CCL22, SFMBT2, CLEC4D, LIMS2, NCR1, DLG4, CYBB, PF4, ASGR1, LILRA5

Column: pcbi.1010761.s009.xlsx-Epi_GEMs-V6189
Genes (33): RNASE7, LIN7A, SIGLEC7, CLEC14A, CHRNE, KLHL17, MFAP4, TLR8, PAX5, S100A8, ABCB1, P2RY8, TDRD9, F13A1, MMP11, OPRM1, ACKR4, PPP1R16B, SST, GABRP, AOC1, FPR2, FCRL6, YPEL4, ADAM28, MXRA8, ZNF665, ZBTB16, TMPRSS6, GREM1, GRAP2, IRAG1, CEACAM5

Column: pcbi.1010761.s009.xlsx-Epi_GEMs-V6190
Genes (34): CCL7, CD22, PAGE2, CCR2, ZNF257, CCL17, HBB, EGFL6, MXRA8, NCAM1, SGIP1, NOSTRIN, STATH, ITK, KLHL17, CD300C, C1QTNF3, ECM2, PARP15, ZNF831, SPP1, SLC2A11, CLEC4D, RETN, SFMBT2, TOGARAM2, ZNF738, JAKMIP2, NME8, FCRL2, LST1, ARRDC5, SEMA3A, LHFPL6

Column: pcbi.1010761.s009.xlsx-Epi_GEMs-V6191
Genes (34): TFR2, HDC, ARRDC5, FCRLA, ADGRG5, PTPN22, HGF, MRGPRF, NCR1, SIDT1, STXBP6, MS4A6A, CD22, KLHL17, ANPEP, ROBO4, MXRA8, VCAN, MEFV, CELA1, CABP4, PDGFRB, GNAO1, TRIM46, SAT1, IRF8, TOGARAM2, TCAP, PID1, SOD3, PDGFD, IFFO1, BTK, CD28

Column: pcbi.1010761.s009.xlsx-Epi_GEMs-V6192
Genes (35): TNFRSF9, AIF1, AMIGO2, TFEC, SERP2, FCER2, DYSF, PRDM8, RETN, MXRA8, PIK3AP1, FN1, APOBR, WNT10A, TMEM176A, IGSF22, KLHDC1, SLAMF6, SCT, LDB2, SDS, RGS4, KCNMB3, ADPRH, OPRM1, KLHL17, ZNF439, SPIB, CHIT1, KLRC4, GPR162, FDCSP, BCAT1, TMEM131L, CEACAM4

Column: pcbi.1010761.s009.xlsx-Epi_GEMs-V6193
Genes (34): MCEMP1, ESAM, PDE6B, CRTAM, SLC16A11, PTCRA, FCGR2B, KRT78, FGD2, PPIAL4G, THBS4, NNMT, CDYL2, GIMAP5, HAS1, MPEG1, PRR12, PCOLCE2, CD28, SNAI3, MMEL1, DEGS2, KLHL17, P2RY8, VSTM1, MXRA8, EBI3, ITGA10, CCL19, IL26, GPR18, SIGLEC14, ALPL, CDH23

Column: pcbi.1010761.s009.xlsx-Epi_GEMs-V6194
Genes (34): LAT2, TTC16, MSMP, ZNF684, BCAS1, MUCL1, ERMN, IFITM3, BCO2, LIMS2, PLCB2, CD36, PDE9A, FAM177B, TLR7, PAPPA, COL13A1, CTSS, SBSN, LRRC15, ROBO4, SEC31B, FCGR1A, MXRA8, HLX, ZNF568, SDC2, HDC, SIGLEC1, SPRR2G, RASSF4, CLEC4E, KLHL17, PPP1R16B

Column: pcbi.1010761.s009.xlsx-Epi_GEMs-V6195
Genes (40): ADA2, MARCO, MS4A6A, EBLN2, SMAD9, TLR8, GNGT2, CCL8, CCDC3, ZSCAN18, ZBTB16, GPR55, SYT5, RAMP3, MUC16, DIO2, RECK, RPA4, CLEC4G, CYP4F22, ACTC1, NIBAN3, GPR34, PADI4, KLHL17, ST8SIA4, SMIM5, OLR1, STC1, SELP, TBX21, GAB2, RIPOR2, C3AR1, ZC3H12D, TMEM176B, LIN7A, MXRA8, KIF21B, MCOLN2

Column: pcbi.1010761.s009.xlsx-Epi_GEMs-V6196
Genes (36): ZNF683, LPL, CARMIL2, CCR5, KLHL17, SCIMP, CLEC14A, MS4A4A, HSD11B1, TAL1, ELN, GDF10, NCR3, MMRN1, RLN1, JAKMIP1, CRCT1, ANKS1B, FAM177B, HPGD, COL5A3, GPR65, SHD, PPP2R2B, NME8, PRSS57, SMPD3, SMIM43, CD52, MXRA8, TLR8, SGSM1, VIM, TRPV2, RGS18, RAMP3

Column: pcbi.1010761.s009.xlsx-Epi_GEMs-V6197
Genes (30): NCR1, DNAAF1, RABL2A, CARNS1, FAIM2, EMILIN1, ROBO4, HDC, CD68, BTLA, FGR, ITGAX, SOX17, FCN1, TBX21, TMEM100, S1PR1, GARIN2, MCF2L2, LGALS1, FXYD7, WFDC2, NLRP2, MXRA8, ARRDC5, MS4A1, KLHL17, LYVE1, CYYR1, FDCSP

Column: pcbi.1010761.s009.xlsx-Epi_GEMs-V6198
Genes (38): PRELP, COXFA4L3, FCRLA, MS4A4A, PDE7B, PDGFD, P2RX1, CARMIL2, PRH1, FZD10, FCRL3, TNIP3, SLC8A1, TPSB2, JAKMIP1, CPA3, RNASE2, KLHL17, ZNF585A, MNDA, LILRB4, MCEMP1, JHY, TYROBP, CRCT1, ADAMTS2, TIMD4, AK5, MS4A1, AZGP1, MXRA8, FOLR3, LAX1, TSHZ3, PLCE1, SULT1B1, AIF1, ICOSLG

Column: pcbi.1010761.s009.xlsx-Epi_GEMs-V6199
Genes (35): PTGER2, SIGLEC1, PPP1R16B, ABCB1, LCE3D, PAX5, CRACR2A, CLEC12A, PACSIN1, F2RL3, BLK, CD19, CLDN10, MXRA8, INAFM2, LILRB2, CDH6, UCHL1, SERP2, LGALS1, ADAMTS9, CR2, ALDH3B1, KLHL17, MMP25, SOX17, STAP1, PAQR6, MYB, CHRNA1, PPP2R2B, NLRC4, MARCO, NPIPB15, CD79B

Column: pcbi.1010761.s009.xlsx-Epi_GEMs-V6200
Genes (34): JAKMIP1, ZBTB32, HOXB2, ARRDC5, ADGRF5, ITGAX, ADAM28, HRH2, SLC18A2, LRRC26, MXRA8, PRKCB, KLHL17, MS4A7, LIM2, GPR65, ANKRD55, FOXO4, TXK, VSTM1, CEACAM5, DYSF, QPCT, LAIR2, IRF8, S100A4, CCL13, CYP4F22, ALPL, GLT1D1, TOGARAM2, GIMAP5, ZNF683, COL14A1

Column: pcbi.1010761.s009.xlsx-Epi_GEMs-V6201
Genes (35): MATK, NEMP2, RIC3, SIGLEC14, ZNF124, IL26, MXRA8, RNASE2, KLHL17, CYYR1, CD28, CCDC141, FTL, GNGT2, FAM169A, TM4SF18, GALC, ITK, SGSM1, PROX1, HP, IRAG1, COLGALT2, TMPRSS11B, PMCH, GPR65, PDCD1, TPSAB1, ZNF831, FCRL6, PPBP, PLCB2, ST8SIA4, SCGB1A1, NAP1L2

Column: pcbi.1010761.s009.xlsx-Epi_GEMs-V6202
Genes (35): KIR2DL1, SULT1B1, FCGR1A, TNFSF8, SLC39A8, PIK3AP1, CR1, PDE1B, HSPA1L, TTC21B, SSTR3, KMO, APBB1, ADGRL4, CDA, PRKAR2B, AZGP1, LCE3D, ADA2, TFPI2, IGSF6, VSIG4, C12orf42, MYO7A, ODAPH, TSPAN32, CES1, PLA2G7, ACKR4, CYSLTR2, KLHL17, MXRA8, ACTG2, KLHL6, STEAP4

Column: pcbi.1010761.s009.xlsx-Epi_GEMs-V6203
Genes (39): GNG8, PTPRB, AMZ1, LRRN3, RELN, KCNK5, B3GAT1, CD177, JAKMIP1, SNED1, FAM13C, TLR8, MXRA8, FNDC1, TM4SF18, GIMAP5, FBP1, PTGDS, ZSCAN18, PROX1, ABI3BP, SCML4, KLHL17, FAM184A, AOC1, NLRP2, CD163, FCGR2B, SMPD3, PROK2, CELA1, CHST13, CD93, CCL13, IL17A, DNAAF1, IL2, ZCCHC18, COX4I2

Column: pcbi.1010761.s009.xlsx-Epi_GEMs-V6204
Genes (34): SLAMF1, P2RX5, GCNT4, KRT23, CYP2R1, CSF1R, PPIAL4G, RIC3, CD28, ZAP70, KCNE1, PLA2G7, KLHL17, ADAMTS10, FCAR, MXRA8, TUBB2B, CLEC4D, TM4SF18, FLVCR2, TKTL1, FGFBP2, SRPX, AK5, PNMA5, FCER1A, CTHRC1, SIGLEC1, GCNT2, DAB2, CD1E, SLC7A7, PAPPA, TNFRSF17

Column: pcbi.1010761.s009.xlsx-Epi_GEMs-V6205
Genes (37): GASK1B, MPEG1, MNDA, CRACR2A, APLN, PIGR, SCML4, CCL13, ACTA1, TWIST2, TMPRSS6, TCN2, DNAAF1, ATP10A, ESR2, GAB3, CARNS1, MXRA8, CD1E, ZNF211, IL3RA, SPN, CLDN3, DMGDH, KCNE4, FAM13C, CRTAM, ZBTB32, MRGPRF, KLHL17, ZNF793, OMD, ZNF799, IGSF22, ALOX5, CD244, VCAM1

Column: pcbi.1010761.s009.xlsx-Epi_GEMs-V6206
Genes (34): GSTA1, FFAR2, TESPA1, VCAM1, NEFL, SLC14A1, GNG8, NTNG2, SYT11, ZBTB16, PDZD4, NCOR2, FCER1G, NAP1L3, TIGIT, ENPEP, ASGR2, SLN, ABTB3, SETBP1, PPBP, BTLA, CCL22, SSTR3, PIK3AP1, CCL18, CD1C, FIBIN, RGS13, KLHL17, SYT15, RAB39B, MXRA8, JAKMIP1

Column: pcbi.1010761.s009.xlsx-Epi_GEMs-V6207
Genes (33): CD177, FAM78A, POU3F1, TIMD4, FASLG, RNF125, TLR4, CR2, PCDH17, AOC1, KIF19, SERPINF1, ADGRF5, HAVCR2, CD19, GABRP, CES1, IGF1, KLHL17, CXCR5, AFF3, MXRA8, CLCA4, PRDM8, STAP1, ASAH1, CD33, MS4A2, ZNF540, FCER1G, C16orf54, KIR3DL2, CD52

Column: pcbi.1010761.s009.xlsx-Epi_GEMs-V6208
Genes (42): NCF4, CCDC141, TXK, FCRLA, DRC2, POU2F2, CEP126, C1QC, LYZ, AZGP1, PIK3R5, COXFA4L3, CDH11, ADAMTS10, SLA, CCDC136, CRTAM, BCL2L14, RCAN2, SETD6, CES1, CTSB, HOXB3, SH2D1A, SCN1B, CD163, GSPT2, SLAIN1, FCRL1, SYNE3, KLHL17, RBP5, SPIN4, MXRA8, PPIAL4G, CEP120, GRB10, IL3RA, LILRB2, FSD1, MZB1, CCR1

Column: pcbi.1010761.s009.xlsx-Epi_GEMs-V6209
Genes (38): CD226, ZNF582, NRGN, GPR34, MUC4, INSL3, KLHL17, CCDC170, CTLA4, HAMP, NMUR1, SPRR2D, GDF10, CEACAM4, APOBR, FOXP3, RCSD1, ENPP4, IL17A, MSR1, MXRA8, CLEC5A, CCDC102B, TKTL1, GRAP2, UBAP1L, CCDC152, RNASE2, FRY, SLCO2B1, PLXNC1, CYP4F22, SGIP1, ACVRL1, PDE6B, CPA3, PECAM1, PIGR

Column: pcbi.1010761.s009.xlsx-Epi_GEMs-V6210
Genes (35): C3AR1, RNF157, FCER1G, KLHL17, IL36RN, FCN1, SRGN, RCAN2, JAKMIP2, CAMK4, CCR2, CRCT1, LYN, GREM1, FOLR2, LAIR1, RHOJ, MS4A1, GRAP, ADAMTS6, PIK3AP1, MXRA8, C2, IL21R, HK3, NFE2, SP140, CYBB, FCRL1, ABI3, ARHGEF6, ZNF829, TCL1A, BPIFB1, ZNF439

Column: pcbi.1010761.s009.xlsx-Epi_GEMs-V6211
Genes (31): PRSS57, AQP9, TMEM100, BFSP2, CPVL, CD300C, THBS2, SMARCD3, IL17A, CCL21, SHD, FAIM2, MXRA8, PROK2, KIR2DL1, ALOX5, FXYD7, MAL, COL6A2, FCRL2, TIMP2, SLITRK4, PTGDS, SOSTDC1, ADH7, ZNF429, PRICKLE4, KLHL17, KIR2DL4, ANKRD55, LMO2

Column: pcbi.1010761.s009.xlsx-Epi_GEMs-V6212
Genes (34): OTOA, KLRF1, KIR2DL3, CMTM2, MXRA8, CD177, ZNF280B, HRH2, ZNF468, POU2AF1, POSTN, KIF21B, CEACAM4, JAKMIP2, PRSS57, PIK3R5, KIF19, MLLT11, FSD1, KLHL17, SHISAL2A, ZNF683, SRGN, TMEM244, MS4A4A, ASRGL1, CPA3, PARP15, CCL17, CST1, ACKR4, LRRC32, CCR5, COL8A1
